Paper: PMC11508730
Gene lists read by software from the paper's tables and supplementary files (Rummagene). Names were converted to human gene symbols, whatever the organism studied; row order is not kept.

Column: ijms-25-11287.nxml-Table_2-Gen
Genes (10): IL6, COL10A1, ACAN, MMP13, COL2A1, ACTB, NOS2, RUNX2, SOX9, TNF

Column: ijms-25-11287.nxml-Table_3-Target_Protein
Genes (6): ACAN, RUNX2, COL10A1, COL2A1, SOX9, ACTB
